Paper: PMC8173321
Gene lists read by software from the paper's tables and supplementary files (Rummagene). Names were converted to human gene symbols, whatever the organism studied; row order is not kept.

Column: 41392_2021_612_MOESM3_ESM.xlsx-Table_S2-Unnamed_1
Caption: patients, and recovered COVID-19 patients, respectively (Fig. 1b, Supplementary Fig. S1, and Supplementary Table **S2**)  Supplementary Table S2
Genes (390): A1BG, A2M, ABI3BP, ADAMDEC1, ADAMTS13, ADH4, ADIPOQ, AFM, AGT, AHSG, AHSP, AK1, ALAD, ALB, ALCAM, ALDH1A1, ALDOA, ALDOB, AMBP, ANG, ANK1, ANKRD24, ANPEP, AOC3, APCS, APEH, APMAP, APOA1, APOA2, APOA4, APOA5, APOB, APOC1, APOC3, APOC4, APOD, APOE, APOF, APOH, APOL1, APOM, APP, ATF6B, ATRN, AZGP1, B2M, BCHE, BLVRB, BPGM, BST1, BTD, C1QA, C1QB, C1QC, C1R, C1RL, C1S, C2, C3, C4A, C4B, C4BPA, C4BPB, C5, C6, C7, C8A, C8B, C8G, C9, CA1, CA2, CADM1, CAMP, CAND1, CAP1, CAPG, CAPN1, CAT, CCDC126, CCDC183, CD14, CD163, CD44, CD5L, CD9, CDH1, CDH13, CDH5, CETP, CFD, CFH, CFHR1, CFHR2, CFHR4, CFHR5, CFI, CFL1, CFP, CHL1, CKM, CLEC3B, CLU, CNDP1, CNN2, CNTN1, COL6A1, COL6A3, COLEC10, COLEC11, COMP, CP, CPB2, CPN1, CPN2, CRISP3, CRP, CRTAC1, CST3, CTSG, DBH, DDI2, DPEP2, DSP, ECM1, EFEMP1, ELANE, ENG, ENO1, ENO3, ENPP2, F10, F11, F12, F13A1, F13B, F2, F5, F7, F8, F9, FAH, FBLN1, FBP1, FCGBP, FCGR3A, FCN2, FCN3, FERMT3, FETUB, FGA, FGB, FGG, FKBP1A, FLG2, FLNA, FLT4, FN1, FRMPD1, FUCA1, GAPDH, GC, GDI2, GGCT, GGH, GLIPR2, GNPTG, GOLM1, GP1BA, GP5, GPLD1, GPX3, GSN, GSR, GSS, GSTO1, GTF2IRD2, H4C1, HABP2, HBA1, HBB, HBD, HGFAC, HLA-A, HP, HPR, HPSE, HPX, HRG, HRNR, HSP90AA1, HSP90B1, HSPA5, HSPA8, HSPG2, HYI, ICAM1, IGF1, IGF2, IGF2R, IGFALS, IGFBP2, IGFBP3, IGFBP4, IGFBP5, IGFBP6, IGLL5, IL1RAP, INHBC, INSR, ITIH1, ITIH2, ITIH3, ITIH4, JCHAIN, KLKB1, KNG1, KPRP, KRT1, KRT10, KRT14, KRT2, KRT9, LAMP2, LBP, LCAT, LCP1, LDHA, LDHB, LGALS3, LGALS3BP, LPA, LRG1, LRP1, LTA4H, LTBP1, LTF, LUM, LXN, LYVE1, LYZ, MAD1L1, MAN1A1, MAN2A1, MASP1, MASP2, MBL2, MCAM, MDH1, MET, MINPP1, MMP2, MMP9, MMRN1, MMRN2, MPO, MRPL19, MSN, MST1, MTPN, NAGLU, NBL1, NCAM1, NEO1, NID1, NRP1, OAF, OGN, ORM1, ORM2, PARK7, PCDHB16, PCMT1, PCOLCE, PCSK9, PCYOX1, PDIA3, PEBP1, PEBP4, PEPD, PF4, PFN1, PGD, PGK1, PGLYRP2, PI16, PIGR, PKM, PLA2G7, PLG, PLTP, PLXDC2, PNP, PON1, PON3, POSTN, PPBP, PPIA, PPIB, PRDX1, PRDX2, PRDX6, PRG2, PRG4, PROC, PROCR, PROS1, PROZ, PSAP, PSMA3, PSMA6, PSMB4, PSMB6, PTGDS, PTPRG, PTPRJ, PVR, PZP, QSOX1, RAN, RARRES2, RBP4, RIDA, RNASE1, RNH1, S100A4, S100A8, S100A9, SAA1, SELENBP1, SELENOP, SELL, SELP, SERPINA1, SERPINA10, SERPINA3, SERPINA4, SERPINA5, SERPINA6, SERPINA7, SERPINC1, SERPIND1, SERPINF1, SERPINF2, SERPING1, SFTPB, SH3BGRL3, SHBG, SLC4A1, SOD1, SOD3, SPARC, SPP2, SPTA1, SPTB, SRGN, SSC5D, TAGLN2, TALDO1, TF, TFRC, TGFB1, TGFBI, THBS1, THBS4, TIMP1, TKT, TLN1, TMEM198, TMEM200B, TNXB, TPI1, TPM3, TRAP1, TREML1, TTN, TTR, TXN, VASN, VASP, VCAM1, VCL, VNN1, VTN, VWF, WARS1, YWHAB, YWHAE, YWHAZ, ZYX

Column: 41392_2021_612_MOESM4_ESM.xlsx-Table_S3-1-Unnamed_1
Caption: Supplementary Table S2. There were 93 proteins differentially expressed (Supplementary Fig. S2a and Table **S3**)  Supplementary Table S3
Genes (89): AFM, AHSG, APOA1, APOA4, APOC1, APOC3, APOC4, APOH, APOM, ATRN, AZGP1, BCHE, BTD, C4BPA, C4BPB, C6, C9, CAT, CD14, CETP, CFD, CFP, CLEC3B, CP, CRISP3, CRP, CRTAC1, ECM1, F11, F13B, FCGR3A, FGA, FGB, FN1, FRMPD1, GC, GPLD1, GSN, HABP2, HGFAC, HLA-C, HP, HRG, HSPA8, IGFBP3, ITIH1, ITIH2, ITIH4, KLKB1, KNG1, LBP, LCAT, LGALS3BP, LILRB1, LRG1, LTA4H, LTF, LUM, LYVE1, MSN, ORM1, PCOLCE, PCSK9, PCYOX1, PFN1, PGLYRP2, PROC, RBP4, RNASE1, SAA1, SAA2-SAA4, SELENOP, SERPINA3, SERPINA4, SERPINA5, SERPING1, SH3BGRL3, TAGLN2, TF, TGFB1, THBS1, THBS4, TMEM198, TNXB, TTN, TTR, VCAM1, VNN1, VWF

Column: 41392_2021_612_MOESM4_ESM.xlsx-Table_S3-2-Unnamed_1
Caption: Supplementary Table S2. There were 93 proteins differentially expressed (Supplementary Fig. S2a and Table **S3**)  Supplementary Table S3
Genes (65): AFM, AMBP, APCS, APOA1, APOA4, APOC1, APOC4, APOD, APOH, APOM, ATRN, AZGP1, BTD, C5, C6, C9, CD14, CDH1, CETP, CFD, CLEC3B, CLU, CPB2, CRISP3, CRP, DEFA1, ELANE, F13B, FGA, FN1, FRMPD1, GP1BA, GPLD1, GSN, HRG, INSR, ITIH1, ITIH2, KLKB1, KNG1, KRT14, LBP, LCAT, LOC102723996, LRG1, LTF, LUM, ORM1, PCOLCE, PCYOX1, PGLYRP2, PLTP, PROC, QSOX1, RBP4, SAA1, SAA2-SAA4, SELENOP, SERPINA4, SERPINA5, SERPIND1, THBS1, TMEM198, TTN, TTR

Column: 41392_2021_612_MOESM4_ESM.xlsx-Table_S3-3-Unnamed_1
Caption: Supplementary Table S2. There were 93 proteins differentially expressed (Supplementary Fig. S2a and Table **S3**)  Supplementary Table S3
Genes (114): ACTB, AFM, AHSG, ALAD, APCS, APOA1, APOA4, APOC1, APOC3, APOC4, APOD, APOH, APOM, ATRN, AZGP1, BCHE, BTD, C4BPA, C4BPB, C5, C6, C9, CAT, CD14, CDH1, CETP, CFD, CFP, CLEC3B, CLU, CP, CPB2, CRISP3, CRP, DEFA1, ECM1, ENO3, F11, F13B, FCGR3A, FGA, FGB, FLNA, FN1, FRMPD1, GAPDH, GC, GP1BA, GPLD1, GSN, H2BC12, H4C1, HABP2, HGFAC, HLA-C, HP, HRG, HSPA8, IGFBP3, INSR, ITIH1, ITIH2, ITIH3, ITIH4, KLKB1, KNG1, KRT14, LBP, LCAT, LGALS3BP, LOC102723996, LRG1, LTA4H, LTF, LUM, LYVE1, MSN, ORM1, PCOLCE, PCYOX1, PFN1, PGLYRP2, PLTP, PRDX6, PROC, QSOX1, RAB12, RBP4, RNASE1, S100A8, SAA1, SAA2-SAA4, SELENOP, SERPINA3, SERPINA4, SERPINA5, SERPINC1, SERPIND1, SERPING1, SH3BGRL3, SRGN, TAGLN2, TALDO1, TF, TGFB1, THBS1, THBS4, TMEM198, TNXB, TTN, TTR, VCAM1, VNN1, VWF

Column: 41392_2021_612_MOESM5_ESM.xlsx-Supplementary_Table_S4-Supplementary_Table_S4_Detailed_information_about_the_biomarkers_validated_by_PRM_strategy
Caption: several of these potential biomarkers using a parallel reaction monitoring (PRM) strategy (Supplementary Table **S4**)  Supplementary Table S4
Genes (19): APOC1, C6, C9, CP, CRP, FGA, FN1, GC, HABP2, LBP, LGALS3BP, LRG1, LUM, ORM1, PCYOX1, SAA1, SAA2-SAA4, SERPINA4, SERPINA5
